Paper: PMC12386144
Source: Rummagene, which extracts columns of genes from supplementary tables. Genes are given as human symbols even where the study used another organism, and not in the table's order.

Column: genes-16-00895.nxml-Table_1-Gene
Genes (10): CBS, CDKN2A, COL4A1, COL4A2, CTC1, GLA, LRP1, MTHFR, NOTCH3, TGFBR2

Column: genes-16-00895.nxml-Table_2-Gene
Genes (9): CDKN2A, COL4A1, COL4A2, CTC1, GLA, LRP1, MTHFR, NOTCH3, TGFBR2
